Gene lists read by software from the paper's tables and supplementary files (Rummagene). Names were converted to human gene symbols, whatever the organism studied; row order is not kept.

Genes (67): B3GALT4, BOLL, CCNC, CD40LG, CD5L, CDK2AP2, CDK8, CELSR3, DAZ1, DAZ3, DAZ4, DAZAP1, DAZL, DCK, DDX19B, DHRS7B, DZIP1, DZIP3, FCGR3B, FH, FOXJ3, GLUD1, GOT2, IFT140, MDH2, MED11, MED12, MED13, MED13L, MED14, MED16, MED17, MED18, MED19, MED20, MED22, MED23, MED25, MED26, MED27, MED28, MED29, MED30, MED6, MED7, MED8, MED9, MOCS2, NDUFS1, PC, PRPS1, PRPS2, PRPSAP1, PUM2, RPL9, RWDD2B, SCAPER, SWAP70, THOC5, THOC7, UACA, UBALD1, USP47, USP49, WARS1, WDTC1, ZDHHC6
Column: pone.0078919.s003.xlsx-modules_1_dataset-Unnamed_8; pone.0078919.s003.xlsx-modules_union_2_datasets-Unnamed_3

Genes (125): ABCD1, ABCD2, ABCD3, AGXT, ASB2, ASB8, B3GALT4, BOLL, CCNC, CD40LG, CD5L, CDK2AP2, CDK8, CELSR3, COL6A2, CRYAA, CRYAB, CRYBA1, CRYBA2, CRYBA4, CRYBB1, CRYBB2, CRYBB3, CRYGC, CRYZ, CS, DAZ1, DAZ3, DAZ4, DAZAP1, DAZL, DCK, DDO, DDX19B, DDX56, DHRS7B, DIO2, DZIP1, DZIP3, ELOA, ELOB, ELOC, FCGR3B, FH, FOXJ3, GLUD1, GOT2, HSPB1, IFT140, KRI1, LALBA, LRRC41, MDH2, MED11, MED12, MED13, MED13L, MED14, MED16, MED17, MED18, MED19, MED20, MED22, MED23, MED25, MED26, MED27, MED28, MED29, MED30, MED4, MED6, MED7, MED8, MED9, MOCS2, MPZ, NDUFS1, PAFAH1B2, PC, PEX10, PEX11A, PEX11B, PEX12, PEX13, PEX14, PEX16, PEX19, PEX3, PEX5, PEX7, PMP22, PUM2, PXMP4, REXO1, RPL17, RPL9, RPLP0, RWDD2B, SCAPER, SIRT3, SLC25A17, SNUPN, SWAP70, THOC5, THOC7, TIMM17A, TIMM17B, TIMM23, TIMM44, TIMM50, TNFAIP8, TNNT3, UACA, UBALD1, USP20, USP33, USP47, USP49, WARS1, WDTC1, ZDHHC6, ZFP36L1, ZYG11B
Column: pone.0078919.s003.xlsx-modules_1_dataset-Unnamed_9

Genes (188): ABCD1, ABCD2, ABCD3, ACSL6, AGXT, APC2, ASB2, ASB8, B3GALT4, BOLL, BTF3, CCNC, CDK2AP2, CDK8, CLASP2, CLIP1, CLIP2, COL6A2, CPSF2, CSH2, CTDP1, CTDSP1, CTDSP2, CTDSPL, DAZ1, DAZ3, DAZ4, DAZAP1, DAZL, DCK, DDO, DDX19B, DDX56, DHRS7B, DIO2, DRG1, DRG2, DZIP1, DZIP3, EAF1, EAF2, ELF2, ELL, ELL2, ELOA, ELOB, ELOC, FH, FOXJ3, GLUD1, GOT2, HELZ, IFT172, IL36RN, ISL1, ISL2, IWS1, LDB1, LDB2, LHX1, LHX3, LHX4, LMO1, LMO2, LMO4, LMX1A, LMX1B, LRRC41, LYL1, MAPRE2, MAPRE3, MDH2, MED11, MED12, MED13, MED13L, MED14, MED16, MED17, MED18, MED19, MED20, MED21, MED22, MED23, MED25, MED26, MED27, MED28, MED29, MED30, MED6, MED7, MED8, MED9, MOCS2, MPZ, NBPF3, NDRG2, NDUFS1, NHLH1, NOVA1, PAFAH1B2, PC, PCIF1, PECR, PEX10, PEX11A, PEX11B, PEX12, PEX13, PEX14, PEX16, PEX19, PEX3, PEX5, PEX7, PHYH, PITPNB, PMP22, POLG, POLR2A, POLR2B, POLR2C, POLR2D, POLR2E, POLR2F, POLR2G, POLR2H, POLR2I, POLR2K, POLR2L, PRAME, PUM2, PXMP4, REXO1, RLIM, RPL9, RWDD1, RWDD2B, SCARB1, SEC16A, SEC23A, SEC23B, SEC24B, SEC24C, SEC24D, SIRT3, SLC25A17, SLC29A1, SMARCC2, SMYD3, SNAI1, SRGAP3, SSBP1, SSBP2, SSBP3, SSBP4, TAF15, TAL2, TCEA1, TCF21, TFPT, THOC5, THOC7, TIMM17A, TIMM17B, TIMM23, TIMM44, TIMM50, TRAK1, TSEN15, TSEN34, UBALD1, UBE2W, USP20, USP33, USP47, USP49, WARS1, WDTC1, WHR1, ZDHHC6, ZFP36L1, ZNF384, ZNF675, ZNF74, ZYG11B
Column: pone.0078919.s003.xlsx-modules_1_dataset-Unnamed_10

Genes (263): AAGAB, ABCC8, ABCC9, ACSL3, ACSS2, AGO1, AGO2, AKR1A1, ALPG, ALPP, ALYREF, ARHGAP18, B9D1, BPTF, CASC3, CCDC47, CCDC88B, CCNC, CDK2AP2, CDK8, CHPF, CNDP1, CNDP2, COPS7B, CSDE1, CWC22, CWF19L1, CYFIP1, DCK, DCP1A, DCP1B, DCP2, DCTN3, DDX1, DDX39A, DDX4, DEUP1, DHRS7B, DICER1, DIS3, DNAJC30, DPH1, DPP7, DXO, DYNC1I1, DYNLRB1, EIF1, EIF1AX, EIF1AY, EIF2S3, EIF3A, EIF3B, EIF3C, EIF3D, EIF3E, EIF3G, EIF3H, EIF3I, EIF3J, EIF3K, EIF3L, EIF3M, EIF4A1, EIF4A2, EIF4A3, EIF4B, EIF4E, EIF4E2, EIF4EBP2, EIF4EBP3, EIF4ENIF1, EIF4G1, EIF4G2, EIF4G3, EIF5, EIF5B, EMX2, ETF1, EXOSC1, EXOSC10, EXOSC2, EXOSC3, EXOSC4, EXOSC5, EXOSC6, EXOSC7, EXOSC8, EXOSC9, FASN, FH, FMR1, FOXN3, FTL, GALNT13, GLUD1, GLUD2, GNPTG, GOT2, GPAA1, GSPT1, GSPT2, HEATR1, HJURP, HNRNPD, HNRNPF, HNRNPH1, HNRNPLL, HSD17B4, IFIT1, IFIT2, IFIT3, IFITM2, IGDCC3, IGF2BP2, IP6K1, IPO13, KCNJ11, KCNJ8, KEAP1, KHSRP, KIF2B, KRI1, LDHA, LRRC8D, MAGOH, MAOA, MAZ, MDH2, MED11, MED12, MED13, MED13L, MED16, MED17, MED18, MED19, MED20, MED22, MED25, MED26, MED27, MED28, MED29, MED30, MED6, MED7, MED8, MED9, MKRN1, MOCS2, MOCS3, MPHOSPH6, MTREX, MYH1, NADSYN1, NBAS, NCBP1, NCBP2, NCLN, NDRG1, NDUFA13, NDUFS1, NOB1, NOMO1, NOMO3, NUFIP2, NUP160, NUP210, OLFM2, PABPC1, PABPN1, PAIP1, PAIP2B, PAN2, PAN3, PARN, PBX2, PC, PCSK7, PDCD4, PDPN, PIGK, PIGT, PIGU, PIWIL1, PIWIL2, PIWIL4, PKM, PLEKHB2, PRKRA, PRMT3, PTGES2, PWP2, RAB3GAP1, RAB3GAP2, RBM8A, RPE, RPL24, RPL28, RPL3, RPL4, RPL7A, RPL9, RPLP0, RPRD2, RPS13, RPS15, RPS16, RPS20, RPS26, RPS3, RPS6, RPS8, SARNP, SEC16A, SEC23A, SEC24B, SEC24C, SHMT2, SKIC2, SMARCD2, SMG1, SMG5, SMG6, SMG7, SMPD4, SPATA20, STAU1, STT3A, SYCP3, TARBP2, TARDBP, TARS1, THOC5, THOC7, THOP1, TIPARP, TLE3, TMEM9, TOM1L1, TOX4, TSR2, TXNL4A, UBALD1, UBXN4, UPF1, UPF2, UPF3A, UPF3B, USP16, USP21, USP47, USP49, WAPL, WARS1, WDR1, WDR7, XRN1, XRN2, ZDHHC6, ZDHHC7, ZNF155, ZNF558
Column: pone.0078919.s003.xlsx-modules_1_dataset-Unnamed_11

Genes (42): BOLL, CCNC, CDK8, DAZ1, DAZ3, DAZ4, DAZAP1, DAZL, DCK, DHRS7B, DZIP1, DZIP3, FOXJ3, MED11, MED12, MED13, MED13L, MED16, MED17, MED18, MED19, MED20, MED22, MED23, MED25, MED26, MED27, MED28, MED29, MED30, MED6, MED7, MED8, MED9, PUM2, RPL9, THOC5, THOC7, UBALD1, USP47, USP49, WDTC1
Column: pone.0078919.s003.xlsx-modules_1_dataset-Unnamed_12

Genes (73): ASB2, ASB8, BOLL, CCNC, CDK2AP2, CDK8, DAZ1, DAZ3, DAZ4, DAZAP1, DAZL, DCK, DDX56, DHRS7B, DIO2, DZIP1, DZIP3, ELOA, ELOB, ELOC, FH, FOXJ3, GLUD1, GOT2, KRI1, LRRC41, MDH2, MED11, MED12, MED13, MED13L, MED16, MED17, MED18, MED19, MED20, MED22, MED23, MED25, MED26, MED27, MED28, MED29, MED30, MED4, MED6, MED7, MED8, MED9, NDUFS1, PAFAH1B2, PC, PUM2, REXO1, RPLP0, THOC5, THOC7, TIMM17A, TIMM17B, TIMM23, TIMM44, TIMM50, TNFAIP8, UBALD1, USP20, USP33, USP47, USP49, WARS1, WDTC1, ZDHHC6, ZFP36L1, ZYG11B
Column: pone.0078919.s003.xlsx-modules_1_dataset-Unnamed_13

Genes (54): AGRP, AMH, ASIP, ATP6AP2, ATRNL1, CD200, CD200R1, ENSA, FGF10, FLG, GHRH, GHRHR, GHRL, GHSR, HACL1, HCRT, HCRTR1, HCRTR2, HLA-DRB3, KCTD15, MC1R, MC2R, MC3R, MC4R, MC5R, MCHR1, MCHR2, MLN, MLNR, NPFF, NPFFR1, NPFFR2, NPY, NPY1R, NPY2R, NPY5R, NRDC, PAM, PCSK1, PCSK1N, PCSK2, PCSK5, PCSK6, PDYN, PMCH, POMC, PPY, PYY, RASSF9, REN, RENBP, SCG5, UHMK1, ZMYND19
Column: pone.0078919.s003.xlsx-modules_1_dataset-Unnamed_14

Genes (23): CC2D1A, CDK13, CHMP1A, CHMP1B, CHMP2A, CHMP4A, CHMP4B, CHMP4C, CHMP5, CNOT10, GPR143, LNPK, MITD1, RASSF7, RPL38, SUCLG1, SUCLG2, TTC19, URGCP, VPS4A, VPS4B, ZNF142, ZNF91
Column: pone.0078919.s003.xlsx-modules_1_dataset-Unnamed_15

Genes (34): ABCB5, ALDH7A1, ASPM, ATP1A2, DAPK2, DDX42, ECT2, KCNA10, MLC1, MYT1, NUDC, PKMYT1, PLK1, POMP, PRPF8, PSMA1, PSMA2, PSMA3, PSMA4, PSMA5, PSMA6, PSMA7, PSMB1, PSMB2, PSMB3, PSMB4, PSMB5, PSMB6, PSMB7, RECQL5, SERPINB2, STEAP3, TOP3A, TPT1
Column: pone.0078919.s003.xlsx-modules_1_dataset-Unnamed_16; pone.0078919.s003.xlsx-modules_union_2_datasets-Unnamed_13

Genes (54): ABCB5, ALDH7A1, ASPM, ATP1A1, ATP1A2, ATP1B1, DAPK2, DDX42, DLX4, FXYD1, FXYD2, FXYD7, GORASP1, GPR135, KCNA10, MAGED1, MAL2, MLC1, MPC1, MYT1, NUDC, PAM, PKMYT1, PLK1, PLPP1, POMP, PRPF8, PSMA1, PSMA2, PSMA3, PSMA4, PSMA5, PSMA6, PSMA7, PSMB1, PSMB2, PSMB3, PSMB4, PSMB5, PSMB6, PSMB7, RASSF9, RECQL5, SERPINB2, SIRT7, STEAP3, TOP3A, TPD52, TPD52L1, TPD52L2, TPD52L3, TPT1, UHMK1, UNC5A
Column: pone.0078919.s003.xlsx-modules_1_dataset-Unnamed_17; pone.0078919.s003.xlsx-modules_union_2_datasets-Unnamed_14

Genes (97): ABCB5, AHNAK, ALDH7A1, ANKRD12, ANKZF1, ASPM, ATP1A2, ATP5MG, ATXN7L3, AURKB, AURKC, CARF, CCDC183, CCNG1, CCNG2, CDC45, CDC5L, CDC6, CDC7, CDCA8, CDKN2A, CDKN2AIP, CDT1, CRLS1, DAPK2, DBF4, DBF4B, DDX42, ECHDC2, ECT2, FYRD1, H2AC13, H2AZ1, HAUS1, INCENP, KCNA10, MAGEC1, MCM10, MCM2, MCM3, MCM4, MCM5, MCM6, MCM7, MCM8, MELK, MLC1, MRPL19, MT-CO2, MYT1, NRSN2, NSUN2, NUDC, ORC1, ORC2, ORC3, ORC4, ORC5, ORC6, PKMYT1, PLK1, PLRG1, POMP, PPP2R3B, PRPF8, PSKH1, PSMA1, PSMA2, PSMA3, PSMA4, PSMA5, PSMA6, PSMA7, PSMB1, PSMB2, PSMB3, PSMB4, PSMB5, PSMB6, PSMB7, PTPA, RECQL5, ROCK2, RPS4X, SCNM1, SECISBP2, SERPINB2, SERTAD1, STEAP3, SUPT16H, TOP3A, TPT1, UCHL3, ZFP91, ZNF227, ZNF410, ZNF622
Column: pone.0078919.s003.xlsx-modules_1_dataset-Unnamed_18

Genes (236): AAGAB, ABCB5, ACSS2, AGO1, AGO2, AKR1A1, ALDH7A1, ALYREF, ARHGAP18, ASPM, ATP1A2, B9D1, CASC3, CDK5RAP1, CECR2, CEP95, CHPF, CLIC1, CLIC2, CLNS1A, COL23A1, COMT, CWC22, DAPK2, DCP1A, DCP1B, DCP2, DDIT4L, DDX20, DDX39A, DDX4, DDX42, DHX9, DICER1, DIS3, DNAJC30, DPH1, DPP7, DXO, DYNLRB1, EIF1, EIF1AX, EIF1AY, EIF3A, EIF3B, EIF3C, EIF3D, EIF3G, EIF3H, EIF3I, EIF3J, EIF3K, EIF3L, EIF3M, EIF4A1, EIF4A2, EIF4A3, EIF4E, EIF4EBP2, EIF4EBP3, EIF4G1, EIF4G2, EIF4G3, EIF5, EIF5B, EMX2, ETV3, EXOSC1, EXOSC10, EXOSC2, EXOSC3, EXOSC4, EXOSC5, EXOSC6, EXOSC7, EXOSC8, EXOSC9, FBL, FERMT3, FOXN3, FTL, GALNT13, GAR1, GBE1, GEMIN4, GEMIN5, GEMIN6, GEMIN7, GNPTG, GRHPR, HEATR1, HEBP2, HNRNPLL, IFITM2, IGDCC3, IGHMBP2, IP6K1, IPO13, KCNA10, KCTD3, KHSRP, LRPPRC, LRRC8D, LSM1, LSM10, LSM11, LSM2, LSM3, LSM4, LSM5, LSM6, LSM7, MAGOH, MINDY1, MKNK1, MKRN1, MLC1, MOCS3, MPHOSPH6, MTHFR, MTREX, MYH13, MYT1, NAA38, NADSYN1, NARS1, NDUFA13, NDUFAF3, NOB1, NUDC, NUP160, NUP210, OGA, OLA1, OSTF1, PAIP1, PARN, PBLD, PDCD4, PGD, PIN4, PIWIL1, PIWIL2, PIWIL4, PKMYT1, PLEKHA5, PLEKHB2, PLK1, POMP, PRKRA, PRMT5, PRPF8, PSMA1, PSMA2, PSMA3, PSMA4, PSMA5, PSMA6, PSMA7, PSMB1, PSMB2, PSMB3, PSMB4, PSMB5, PSMB6, PSMB7, RAB29, RAB3GAP1, RAB3GAP2, RBM8A, RECQL5, RPE, RPL24, RPRD2, RPS13, RPS15, RPS20, RRP1B, RSL24D1, SARNP, SERPINB2, SKIC2, SLBP, SMARCD2, SMG1, SMG5, SMG6, SMG7, SMN1, SMN2, SMNDC1, SMPD4, SNRPB, SNRPB2, SNRPD1, SNRPD2, SNRPD3, SNRPE, SNRPF, SNRPG, SPATA20, SPRY1, STEAP3, STRAP, STXBP2, STXBP3, TALDO1, TARBP2, TARDBP, THOP1, THUMPD3, TIAL1, TIPARP, TMEM214, TOP3A, TOX4, TPT1, TRAPPC2, TTC19, UPF1, UPF2, UPF3A, UPF3B, USP16, USP21, UXT, WAPL, WBP4, WDR1, WDR7, WDR77, XRN1, XRN2, ZNF202, ZNF473, ZNF558
Column: pone.0078919.s003.xlsx-modules_1_dataset-Unnamed_19

Genes (422): AANAT, ABCA4, ACACA, ACACB, ADAM22, AGL, AGXT, AIMP1, AKAP13, ALG10, ALG10B, ALOX5, ALOX5AP, ALS2, ANKRD7, ANKS1A, APC2, ARHGEF2, ARL6IP1, ASB13, ATP5F1A, ATP5F1B, ATP6V0C, ATP6V1D, ATPAF1, ATPAF2, BAG2, BAG3, BAHCC1, BAIAP2L1, BICRAL, BRSK1, BRSK2, BTAF1, CABIN1, CACHD1, CACNA1A, CACNB1, CACNB2, CACNB4, CADM1, CAMKV, CCAR1, CCDC92, CCNL2, CCNY, CCS, CCT2, CD226, CD96, CDC25B, CDC25C, CDC42EP2, CDC42EP3, CDC42EP4, CDK11B, CDK14, CDK16, CDK17, CENPT, CEP152, CEP170, CEP250, CGN, CHFR, CHGB, CHST1, CIDEB, CKAP2, CLASP1, CLIC4, CLK1, CLK2, CLK3, CLP1, CLSTN1, CNGB1, CNPY2, COTL1, CPSF3, CPSF4, CRB3, CROCC, CRTC1, CRTC2, CRTC3, CSN2, CSN3, CTNNAL1, CTPS1, DAGLB, DBI, DCAF10, DCAF7, DDX56, DDX6, DEK, DENND4A, DENR, DFFA, DFFB, DHX15, DHX29, DIO2, DSC1, DSC2, DSG1, DSG2, DSG3, DYNC1H1, DYNC1I2, DYNLT3, DYRK1A, ECT2, EDC3, EGR4, EML3, ENTREP1, EPB41L3, FARP2, FBXL6, FDFT1, FEZ2, FGD6, FIP1L1, FIS1, FOXP3, FRMD6, FRYL, FXN, G2E3, GABBR1, GAPVD1, GBF1, GCK, GCKR, GIGYF2, GP1BB, GP9, GPR135, GPR37, GREM1, GTPBP4, HECTD1, HNRNPAB, HPS5, HPS6, HSPA1B, HSPA9, HSPB6, HSPB7, HSPB8, INPP5A, INPP5E, INPP5K, INSC, ITGAE, JAKMIP1, KCNE2, KCNH1, KCNH2, KCNH5, KCNK15, KCNK3, KCNK9, KCNN4, KIF1C, KIF23, KIF2A, KIF5A, KIF5B, KIF5C, KLC1, KLC2, KLC3, KLC4, KLK5, KRT9, LARP1, LENG1, LGI1, LIMA1, LMO7, LRCH3, LSP1, LSR, LST1, LUC7L3, LZTS1, MAL2, MAPKAP1, MAPKAPK2, MAPRE1, MAPRE3, MARCHF5, MARK2, MARK3, MARK4, MCTS1, MDM4, MFAP1, MFN2, MGLL, MICALL1, MIEF1, MLXIP, MOGS, MPP4, MPRIP, MSI1, MT-CO3, MTAP, MVD, MYCBP2, MYL12B, MYLIP, N4BP3, NAV1, NDE1, NDEL1, NDUFA7, NDUFS6, NECTIN1, NECTIN2, NECTIN3, NECTIN4, NEK1, NFAT5, NFATC2, NFATC2IP, NFATC4, NHLRC1, NOL11, NUFIP2, ODF1, ODF2, OGG1, OSBPL3, OTUD7B, PAK4, PALS1, PAPOLA, PARD3, PARD3B, PARD6A, PARD6B, PARD6G, PDCD10, PDCL2, PDE3B, PFKFB2, PGAM5, PHLDB2, PI4KB, PIK3C3, PIK3R4, PISD, PKP2, PKP3, PLEKHA5, PLEKHM2, PMPCA, PMPCB, PNISR, PNMA1, PNMA6A, PNN, PNPLA2, POLR3A, POLR3D, POLR3E, PPCDC, PPIG, PPIH, PPP1R12A, PPP3CB, PPP6R3, PRKAA1, PRKAA2, PRKAB1, PRKAB2, PRKAG1, PRKAG2, PRKAG3, PRKCI, PRKN, PRP4K, PRPF18, PRPF38B, PRPF4, PRPH, PRPH2, PUM3, PVR, RAI1, RAI14, RALGPS2, RASAL2, RASSF8, RBM12, REM1, RFFL, RFLNA, RGS3, RHOQ, RIN1, RIOK1, RMDN3, RO60, ROBO1, ROBO2, ROM1, RRBP1, RRM1, RRM2, RRM2B, SAAL1, SAFB2, SAMD4A, SAMD4B, SART1, SEC16A, SEC23A, SEC24B, SEPTIN4, SEPTIN8, SFN, SH3BP4, SH3BP5L, SHPRH, SHROOM2, SIK1, SIK2, SIK3, SIM2, SLC12A9, SLC25A3, SLC4A7, SLC8A1, SLC8A2, SLC8A3, SLIT1, SLIT2, SLIT3, SLK, SMNDC1, SNCA, SNCAIP, SNCB, SNRNP200, SOD1, SON, SPAG4, SPRY4, SRGAP2, SRRM1, SRRM2, SRSF10, STARD9, STK25, STK38, STK38L, TBC1D1, TBC1D4, TBC1D7, TBL3, TCEA2, TESC, TESK1, TH, THRAP3, TIAM2, TJP2, TLX2, TMEM102, TMEM43, TOMM34, TOR1A, TOR1AIP2, TOR1B, TPD52, TPD52L1, TPD52L2, TPD52L3, TPH1, TRA2A, TRIM21, TRIM25, TSC1, TSC2, TSPO, TSPOAP1, TWF2, UBAC2, UBC, UBL5, UCP2, UCP3, UMPS, URM1, USP11, USP20, USP33, USP37, WDR47, WDR6, WEE1, YLPM1, YWHAB, YWHAE, YWHAG, YWHAH, YWHAQ, YWHAZ, ZBTB14, ZBTB21, ZCCHC17, ZFP36, ZIK1, ZMIZ1, ZNF350, ZNF365
Column: pone.0078919.s003.xlsx-modules_1_dataset-Unnamed_20

Genes (782): AANAT, ABCA4, ABCB1, ABCB11, ABCB4, ABHD16A, ABHD5, ACACA, ACACB, ACADM, ACO2, ACSL3, ADAM22, ADAP1, AFTPH, AGA, AGL, AIMP1, AKAP13, AKAP8L, ALS2, ANKRD7, ANKS1A, ANKZF1, AP1AR, AP1B1, AP1G1, AP1G2, AP1M2, AP1S1, AP1S2, AP3B1, AP3B2, AP3D1, AP3S1, AP3S2, AP4B1, AP4E1, APC2, ARCN1, ARF1, ARF3, ARF5, ARF6, ARFGAP1, ARFIP1, ARFIP2, ARFRP1, ARHGEF2, ARL6IP1, ARMCX3, ARSF, ASAP3, ASB13, ASXL2, ATP5F1A, ATP5F1B, ATP5MC3, ATP5MG, ATP6V0A2, ATP6V0C, ATPAF1, ATPAF2, AURKB, AURKC, BAHCC1, BAIAP2L1, BORCS5, BTAF1, BUB1, CAB39, CABIN1, CACNA1A, CACNB1, CACNB2, CACNB4, CASC3, CCAR1, CCDC47, CCDC91, CCDC92, CCNL1, CCNL2, CCNY, CCS, CCT2, CCT6A, CD101, CD226, CD2BP2, CD58, CD96, CDA, CDC42EP2, CDC42EP3, CDC42EP4, CDCA8, CDK11A, CDK11B, CDK12, CDK14, CDK16, CDK17, CDK19, CEP152, CEP170, CEP250, CEP95, CHD1, CHGB, CHN2, CHRM3, CHST1, CIDEB, CIRBP, CKAP2, CLASP1, CLIC1, CLIC2, CLIC4, CLINT1, CLK1, CLK2, CLK3, CLNS1A, CLP1, CLPB, CLSTN1, CLTA, CLTB, CLTC, CNBP, CNDP1, CNDP2, CNGB1, COL23A1, COPA, COPB1, COPB2, COPE, COPG1, COPG2, COPZ1, COPZ2, CPAP, CPSF2, CPSF3, CPSF4, CRB3, CROCC, CRTC1, CRTC2, CRTC3, CSDE1, CSH2, CSN2, CSN3, CSNK1A1, CTCF, CTDP1, CTNNAL1, CTPS1, CYFIP1, CYTH1, CYTH2, CYTH3, CYTIP, DBN1, DCAF7, DDIT4L, DDX1, DDX17, DDX20, DDX56, DDX6, DEK, DENND4A, DENR, DFFA, DFFB, DHX15, DHX9, DIO2, DNAJA1, DNAJC6, DNER, DNM1L, DUSP11, DYRK1A, EAF1, EAF2, ECHDC2, ECT2, EDC3, EIF2S3, ELL, ELL2, ELOF1, EML3, ENTREP1, EPB41L3, EPN2, ERF, ETF1, ETV3, FAM131A, FARP2, FARSA, FASN, FBL, FBXL6, FBXO33, FDFT1, FERMT1, FEZ2, FGD6, FIP1L1, FIS1, FLII, FMN1, FMNL1, FMNL2, FMNL3, FMR1, FRMD4B, FRMD6, FRYL, FUS, G2E3, G6PD, GAK, GAPVD1, GAR1, GBE1, GBF1, GCK, GCKR, GEMIN4, GEMIN5, GEMIN6, GEMIN7, GGA1, GGA2, GGA3, GIGYF2, GMPS, GP1BB, GP9, GPC1, GPRC5C, GREM1, GRHPR, GSPT1, GSPT2, GTPBP4, H2AZ1, HAX1, HECTD1, HIP1, HIP1R, HJURP, HM13, HMG20B, HNRNPA1, HNRNPA2B1, HNRNPA3, HNRNPAB, HNRNPD, HNRNPF, HNRNPH1, HNRNPK, HNRNPL, HNRNPLL, HNRNPR, HNRNPU, HPS5, HPS6, HSD17B4, HSPA1B, HSPA9, HSPB6, HTATSF1, HUNK, IDH1, IDH3A, IDH3B, IDH3G, IFT57, IFT88, IGF2BP2, IGF2R, IGHMBP2, ILF3, IMPDH2, INCENP, INPP5A, INPP5E, INPP5K, INSC, INTS4, IPCEF1, IREB2, IWS1, JPT1, KCNK15, KCNK3, KCNK9, KCNN4, KCTD3, KDELR1, KHDC4, KHDRBS2, KHDRBS3, KIAA0513, KIF13A, KIF1C, KIF23, KIF2A, KIF2B, KIF3A, KIF3B, KIF3C, KIF4A, KIF5A, KIF5B, KIF5C, KIFAP3, KLC1, KLC2, KLC3, KLC4, KRI1, KRT9, LAG3, LARP1, LBR, LDHB, LENG1, LGI1, LIMA1, LMO7, LRCH3, LRP3, LRRFIP1, LRRFIP2, LSM1, LSM10, LSM11, LSM2, LSM3, LSM4, LSM5, LSM6, LSM7, LSP1, LSR, LST1, LUC7L3, M6PR, MAGEC1, MAGED4B, MAOA, MAP3K10, MAPKAP1, MAPKAPK2, MAPRE1, MAPRE3, MARCHF5, MARK2, MARK3, MARK4, MATR3, MCTS1, MDM4, MFAP1, MFN2, MGLL, MICALL1, MIEF1, MINDY1, MMP11, MOGS, MPP4, MPRIP, MRPL19, MRPS22, MSI1, MT-ND3, MT-ND4, MTHFR, MVD, MYCBP2, MYH1, MYH13, NAA38, NARS1, NBAS, NCBP1, NCBP2, NDE1, NDRG1, NDRG2, NDUFA7, NDUFAF3, NDUFV3, NECTIN1, NECTIN2, NECTIN3, NECTIN4, NEK1, NFATC4, NHLRC1, NIPBL, NKTR, NOL11, NOVA1, NPHP4, NRSN2, NSUN2, NUFIP2, OGA, OGG1, OLA1, OLFM2, OSBPL3, OSTF1, OTUD7B, PABPC1, PABPN1, PACS1, PAIP2, PAIP2B, PAK4, PALS1, PAN2, PAN3, PAPOLA, PARD3, PARD3B, PARD6A, PARD6B, PARD6G, PBLD, PCBP1, PCBP2, PCBP3, PCIF1, PCSK7, PDCL2, PDE3B, PFKFB2, PGAM5, PGD, PGK1, PHGDH, PHLDB2, PHYHIP, PI4KB, PIK3C3, PIK3R4, PIN4, PIP5K1C, PKM, PLEKHA5, PLEKHA8, PLEKHM2, PLIN1, PLIN2, PLIN3, PMPCA, PMPCB, PNISR, PNMA1, PNMA6A, PNN, PNPLA2, POLR2A, POLR2B, POLR2C, POLR2D, POLR2E, POLR2F, POLR2G, POLR2H, POLR2I, POLR2K, POLR2L, PPIG, PPIH, PPP1R12A, PPP2R2D, PPP3CB, PPP6R3, PRAME, PRCC, PRDX4, PRKAA1, PRKAA2, PRKAB1, PRKAB2, PRKAG1, PRKAG2, PRKAG3, PRKCI, PRM1, PRMT1, PRMT3, PRMT5, PRMT8, PRP4K, PRPF18, PRPF38B, PRPF4, PRPF40A, PRPF8, PRPH2, PSG5, PSPC1, PTBP1, PTGS2, PUF60, PUM3, PVR, RAB29, RAB33B, RABEP1, RABGEF1, RACGAP1, RAI14, RALGPS2, RALY, RASAL2, RASSF8, RAVER2, RBM11, RBM12, RBM42, RBM7, RBMX, RBMXL2, RBMY1A1, REM1, RETN, RFFL, RFLNA, RHOQ, RIN1, RIOK1, RMDN3, RNPS1, RO60, ROBO1, ROBO2, ROCK2, ROM1, RP9, RPGR, RPGRIP1, RPL21, RPL24, RPL3, RPL7A, RPLP0, RPN2, RPS16, RPS26, RPS6, RPS8, RPS9, RRP1B, RSL24D1, SAAL1, SACM1L, SAFB, SAFB2, SAMD4A, SAMD4B, SAP30BP, SART1, SCAF11, SCARB2, SEC16A, SEC23A, SEC24B, SEC24C, SERPINB2, SF1, SF3A1, SF3A2, SF3A3, SF3B2, SF3B4, SFN, SFPQ, SH3BP4, SH3BP5L, SH3GLB2, SHMT2, SHPRH, SHROOM2, SIK1, SIK2, SIK3, SLBP, SLC12A9, SLC16A10, SLC25A10, SLC25A11, SLC25A3, SLC26A8, SLC29A1, SLC30A3, SLC8A1, SLC8A2, SLC8A3, SLIT1, SLIT2, SLIT3, SLK, SMARCC2, SMC1B, SMC3, SMN1, SMN2, SNRK, SNRNP200, SNRNP70, SNRPA, SNRPA1, SNRPB, SNRPB2, SNRPC, SNRPD1, SNRPD2, SNRPD3, SNRPE, SNRPF, SNRPG, SON, SORL1, SPAG7, SPATC1, SPRY1, SPRY4, SREK1, SRGAP2, SRGAP3, SRP54, SRPK1, SRPK2, SRPK3, SRRM1, SRRM2, SRSF1, SRSF10, SRSF11, SRSF2, SRSF3, SRSF4, SRSF5, SRSF6, SRSF7, SRSF8, SRSF9, SSRP1, ST13, STARD9, STAU1, STIM1, STIM2, STK11, STK11IP, STK38, STK38L, STOML2, STRADA, STRAP, STT3A, STXBP2, STXBP3, SUMO4, SUPT4H1, SUPT5H, SUPV3L1, SYCP3, SYNRG, TACC1, TAF15, TALDO1, TARS1, TBC1D1, TBC1D7, TBL3, TCEA1, TCEAL9, TCERG1, TESK1, TFAP2A, TFPT, TH, THRAP3, THUMPD3, TIAL1, TIAM2, TLE3, TLN2, TLX2, TMED2, TMEM102, TMEM147, TMEM214, TMEM222, TMEM43, TNPO3, TPH1, TPM4, TRA2A, TRA2B, TRAK1, TRAPPC2, TRIM21, TSC1, TSC2, TSR2, TTF2, TUBA1C, TUBG1, TWF2, TXNL1, TXNL4A, U2AF1, U2AF2, UBAC2, UBC, UBE2V1, UBE2W, UBL5, UBR4, UCP2, UCP3, UGP2, UMPS, URM1, USP11, USP20, USP33, USP37, WBP11, WBP4, WDR6, WDR62, WDR77, WHR1, YBX1, YLPM1, YTHDC1, YWHAB, YWHAE, YWHAG, YWHAH, YWHAQ, YWHAZ, ZBTB14, ZBTB21, ZCCHC17, ZCCHC8, ZFP36, ZIK1, ZMYM2, ZNF155, ZNF202, ZNF341, ZNF346, ZNF365, ZNF384, ZNF473, ZNF598, ZNF689, ZNF709, ZNF74, ZRANB2, ZRSR2
Column: pone.0078919.s003.xlsx-modules_1_dataset-Unnamed_21

Paper: PMC3827084 (part 2 of 8)
